Gene lists read by software from the paper's tables and supplementary files (Rummagene). Names were converted to human gene symbols, whatever the organism studied; row order is not kept.

Genes (11): ABCA7, BIN1, CASS4, CD2AP, CD33, CELF1, CLU, CR1, DSG2, EPHA1, FERMT2
Column: v1.xml-Table_1-Gene

Genes (10): HLA-DRB5, INPP5D, MEF2C, MS4A6A, PICALM, PTK2B, REST, SLC24A4, SORL1, ZCWPW1
Column: v1.xml-Table_1-Gene_1

Genes (21): ABCA7, BIN1, CASS4, CD2AP, CD33, CELF1, CLU, CR1, DSG2, EPHA1, FERMT2, HLA-DRB5, INPP5D, MEF2C, MS4A6A, PICALM, PTK2B, REST, SLC24A4, SORL1, ZCWPW1
Column: v1.xml-Table_4-Gene

Paper: PMC4339421
